Paper: PMC9195351
Gene lists read by software from the paper's tables and supplementary files (Rummagene). Names were converted to human gene symbols, whatever the organism studied; row order is not kept.

Column: mmc1.docx-3-Frequency
Caption: Multimedia component 1
Genes (5): ATP5PF F2 F3 F5 F7
